Paper: PMC7669891
Source: Rummagene, which extracts columns of genes from supplementary tables. Genes are given as human symbols even where the study used another organism, and not in the table's order.

Column: 41420_2020_Article_362.nxml--14-3-3-binding_partner
Caption: have highlighted the different effects of the 14-3-3 isoforms on regulators of p53 (Table **2**)  A summary of the 14-3-3 PPIs that are directly implicated or have a putative role in the regulation of p53, and the desired strategy for developing novel antineoplastic therapiesDirect link between 14-3-3 PPI and p53 regulationp53εζστMDM2(α)β, γ, ε, η, ζ, τMDMXCOP1SIRT2No direct link between 14-3-3 PPI and p53 regulationHDAC4HDAC5HDAC7Chk1BTKASK1AKT
Genes (10): AKT1, BTK, COP1, HDAC4, HDAC5, HDAC7, MAP3K5, MDM2, MDM4, SIRT2
